Paper: PMC8840658
Source: Rummagene, which extracts columns of genes from supplementary tables. Genes are given as human symbols even where the study used another organism, and not in the table's order.

Column: 12872_2022_Article_2481.nxml--Gene_symbol
Caption: In order to obtain the optimal characteristic combination of genes representative of **3**  The result information of 12 optimal feature genes in limma package analysisFoldchangeBCL6CA12CAMK2BCNGB1DDCDERL1HCKHTR4KISS1KLK2LILRA2MTF2
Genes (12): DERL1 HCK CA12 LILRA2 DDC BCL6 MTF2 KISS1 KLK2 CAMK2B CNGB1 HTR4
